Gene lists read by software from the paper's tables and supplementary files (Rummagene). Names were converted to human gene symbols, whatever the organism studied; row order is not kept.

Genes (24): ARID5B ATP6V0E2 BAIAP2L1 BMP4 BMPER CCDC93 CNTLN CRB2 EBF1 FAM241A GBP6 LCORL LMBR1 LYPD1 PER1 PRELID2 RNF157 ROBO2 SIX2 SP3 SS18 ST3GAL4 TBC1D30 TXNL1
Column: 41598_2024_Article_82698.nxml-Table_2-Gene_Name

Genes (507): AADACL3 ABCA12 ABHD17B ABRA ABTB3 ACOT13 ACSL3 ACTC1 ACTL7B ACTR3C ADAM29 ADAMTS18 ADAMTS20 ADRA1A AFF3 AGMO AKAIN1 AKAP11 ALDH8A1 ALG10 ANGEL1 ANHX ANK1 ANKRD62 AP1B1 AP3B1 APP ARG2 ARHGAP21 ARHGAP32 ARID5B ARL4A ARRDC3 ARRDC4 ARSB ASAH1 ASCC3 ATG14 ATG2A ATP1B3 ATP6V0E2 AUNIP BAIAP2L1 BAZ1B BCAR1 BET1 BMERB1 BMP4 BMPER BRDT C14orf180 C18orf21 C1QBP C1QTNF7 C3orf49 C9orf57 CA10 CA8 CAAP1 CABIN1 CALM1 CAMK2D CAMSAP3 CASP12 CASP7 CASZ1 CCDC17 CCDC174 CCDC192 CCDC93 CCNG1 CD36 CD9 CDCA7L CDH22 CDH5 CDH8 CDK6 CDKN3 CENPF CHKA CHMP1B CHODL CHRFAM7A CHRM5 CHST6 CHST9 CIBAR1 CIT CLDN14 CLEC14A CNGB3 CNIH3 CNTLN CNTN4 CNTN6 COL1A2 COL9A1 COP1 CPLANE2 CR1L CRB2 CSMD1 CTAGE1 CTBP2 CTDP1 CTNNB1 CTSG CTTN CXCL8 CYFIP2 CYP24A1 CYRIA CYRIB DBI DCSTAMP DDAH1 DGKB DGKG DHCR24 DHX29 DIRAS3 DLGAP1 DMRT2 DNAH5 DNAJC1 DNMT3A DOCK8 DPYSL2 DTNA DUSP5 DYNC1I1 DYNC2H1 EBF1 ECHDC1 EDEM1 EDIL3 EFR3A EIF2AK4 EMC2 ENPP6 EPHA3 EPHX2 ERH ERVV-1 ESR1 ETAA1 ETV1 FABP7 FAF2 FAM110A FAM135B FAM170A FAM241A FAT3 FAT4 FBN3 FCER2 FCHO2 FERD3L FMN1 FNBP4 FOCAD FOXC1 FOXD4 FRMD3 FRMD4A FRYL FUT8 GAB1 GALNT1 GALNT5 GAP43 GARNL3 GAS7 GATA6 GATB GBP6 GCC2 GCM1 GGTA1 GHR GINS1 GJA1 GK2 GLDC GLI3 GLIS3 GNB1 GNPDA2 GPAM GPD2 GRIA4 GRID2 GRIK2 GUCY1A2 HABP2 HAPSTR1 HASPIN HDAC9 HEATR1 HECA HECW2 HMCN1 HMGB1 HNRNPA1L2 HNRNPR HOXB13 HROB HS3ST2 HSD17B4 HTR1F HTR2A ICE1 IGF1 IGFBP3 IGSF6 IGSF9 IL20RB IL37 INPP5A INSM1 INTU IPO5 IPO8 IZUMO3 JPH1 KANSL1 KBTBD8 KCMF1 KCNA4 KCNG3 KCNH5 KCNH8 KCNK10 KCNK13 KCNV2 KHDRBS2 KIFBP KLHL5 LALBA LAMA2 LCOR LCORL LDB2 LIMK2 LINGO2 LMBR1 LMO4 LPIN1 LPIN3 LRATD2 LRIG1 LRP1B LRP2 LRRC19 LRRFIP1 LRRN3 LRRTM4 LYPD1 MAJIN MAP3K7 MARK3 MATR3 MC4R MCIDAS MCTP2 MED27 MEPE METTL4 MFGE8 MICALL1 MISFA MMUT MOK MPHOSPH8 MPPE1 MRPL33 MRPS25 MSH6 MSR1 MSRB2 MTHFD1L MTIF3 MTMR12 MTX2 MUCL1 MYBPHL MYF6 MYO16 MYOT MYT1L MZT1 NBAS NBPF1 NCAPG2 NCOR1 NDFIP1 NEK10 NEK11 NEUROG2 NFXL1 NLRP3 NR3C1 NR3C2 NRG3 NRSN1 NTN1 NTRK2 NUDCD1 NXPH1 ODF1 OR10H1 OR4E1 OR5AS1 OSBPL3 OSBPL9 P2RY1 PACRG PAFAH1B1 PALLD PARD3 PARN PATE2 PCDH7 PCSK2 PDE4DIP PDIA6 PDS5B PDX1 PDZD9 PDZRN3 PELO PER1 PGM3 PIK3C3 PJA2 PKM PLA2G4A PLCH1 PLCL1 PMCH POSTN PPAT PPFIBP2 PPP1R12B PPP2R1B PRDM9 PRELID2 PROP1 PRR30 PRSS27 PSMF1 PTCHD4 PTGIS PTPRD PURG PXYLP1 QPCT RAB12 RABL3 RAD18 RAD51C RAPGEF4 RARB RASA1 RASGRF1 RBL1 RBM19 RBM43 RERE RETREG1 RFX7 RGS12 RGS20 RGS7BP RHOBTB1 RHOU RND3 RNF125 RNF144B RNF145 RNF157 RNF19A RNF19B ROBO1 ROBO2 RRAS2 RSPH9 RSPO3 RTN4 RUMY4 RYK RYR2 RYR3 SCAI SCN11A SEMA6D SHC3 SHOX2 SIAH3 SIRT5 SIX2 SLAMF7 SLC16A7 SLC22A23 SLC26A7 SLC30A8 SLC36A4 SLC6A12 SLCO5A1 SLITRK1 SMIM14 SMIM31 SMTNL2 SMYD3 SNX24 SNX7 SP3 SPATS2L SPTLC3 SRGN SS18 SSPN ST18 ST3GAL4 ST8SIA2 STAB2 STAC STAG1 STARD3NL STARD9 STIMATE-MUSTN1 STK17A STK31 STRADB STRIP2 STT3B STXBP6 SYCP1 SYT4 TACR2 TAFA4 TBC1D26 TBC1D30 TBX15 TBX3 TCF20 TCP11 TDRD7 TDRP TEAD1 TENT5A TET2 TIAM2 TICAM1 TJP1 TLE3 TMCC1 TMCO5A TMEM168 TMEM196 TMEM244 TMEM33 TMOD1 TNRC6A TRAK1 TRAPPC11 TRHR TRIM43B TRPM3 TRPS1 TSPYL5 TTC23L TUT7 TXNDC2 TXNL1 TYRP1 TYW5 UBA3 USP22 USP44 UTP23 VRTN WDR72 WIPI2 XIRP2 XPO7 XRCC2 XYLT1 ZBTB2 ZBTB20 ZBTB40 ZC2HC1B ZCCHC3 ZDHHC14 ZFYVE9 ZMAT4 ZNF287 ZNF354C ZNF391 ZNF486 ZNF518B ZNF558 ZNF675 ZNRF1 ZSCAN23
Column: 41598_2024_82698_MOESM2_ESM.xlsx-LM_exposure_duration_DMCs-Unnamed_5

Genes (23): COL1A2 COL4A4 FGF1 FGF18 FIG4 GAB1 GPAT4 GPD1L IRS2 ITGA11 JAML LCAT MED13L MED15 MGLL MTOR MVK NCOR2 PIP4K2A PLA2G4A RPTOR SMPD3 TXNRD1
Column: 41598_2024_82698_MOESM3_ESM.xlsx-Nephropathy_JCI_DMRs-a_Neighboring_CpG_overlaps_with_nephropathy_risk_DMRs_published_in_Khurana_I_et_al_JCI_2023

Genes (6): COL1A2 FGF1 GAB1 MVK PLA2G4A RPTOR
Column: 41598_2024_82698_MOESM3_ESM.xlsx-Nephropathy_JCI_DMRs-Unnamed_5

Genes (18): CCNB2 DAPK3 DCUN1D4 DOC2A H3C11 KTI12 MAP3K9 NELFB NRBF2 PIGU RUNX3 SFXN4 SLC33A2 TRPS1 UNC13B VPS26A ZBTB5 ZNF639
Column: 41598_2024_82698_MOESM3_ESM.xlsx-Nephropathy_DMCs-Unnamed_1

Genes (212): ABI3 ABR ACTN4 ACTR3 ADAP1 ADM5 AGO2 AGPAT4 AHCYL1 AHRR AP3D1 ARG1 ARHGAP25 ARIH1 ARL4C ARRB1 ATAT1 ATOH8 ATP9A BACH2 BCL11B BCOR C11orf42 C1orf159 C8orf74 CALR CARMIL1 CCL1 CCNY CD247 CD58 CD9 CEACAM1 CHI3L1 CHN2 CHRNA2 CIART CLEC3B CNNM2 CNP COG2 CPM CXCR5 CYP4F3 DAPP1 DEFA4 DHRS9 DTNBP1 EFNA5 EIPR1 ELOVL3 EMCN ENOX1 ENSA ENTPD7 F2RL3 FAM120B FBXL18 FBXO34 FBXO41 FGGY FOXN3 GEMIN8 GFI1 GFI1B GIPR GLCCI1 GLRA1 GPX1 GSDMD GUCY1B1 GZMB HDAC4 HDAC7 HERC1 HMGA1 HSPB6 HTT HYAL2 IFFO1 INPP5A IQCE ITK KANK2 KATNB1 KDM1A KDM4A KIFC1 KIR2DL4 KLF5 KLRD1 LAMA4 LARP4B LDB3 LDHB LNPEP LOXL1 LPIN2 LPP LRMDA LTBP1 LY6G5C LZTS2 MAD1L1 MAML2 MAST3 MBNL1 MLLT1 MRC2 MROH6 NACC2 NDUFV1 NET1 NFATC1 NFE2 NHERF1 NOM1 NR1H3 NRXN2 NUP210 OR3A2 OXSR1 PARD3 PARVG PCCA PCID2 PDZK1IP1 PEAK1 PEMT PER3 PFKFB3 PGAM1 PGS1 PHF1 PKM PLEC PRDM5 PRF1 PRR5L PRSS23 PSAP PTPRJ PXK RAP1GDS1 RASA3 RASGRF2 RBM19 RBM38 RCAN1 RERE REX1BD RHOBTB1 RNF19A RPS6KA2 RPTOR RRM2 RSPH9 S1PR2 SCD5 SEC14L1 SEMA6B SH3BP5 SHANK1 SLAMF1 SLC15A4 SLC24A4 SLC2A5 SLC38A10 SLC43A3 SLC6A6 SLCO3A1 SMIM3 SORCS2 SP1 SPATS2 SRGAP1 SRGAP2 ST6GALNAC1 SUFU TAL1 TESMIN TGFBRAP1 THADA TIGD3 TNF TNFAIP3 TNFAIP8 TOP1MT TPRA1 TRIB1 TRIM69 TRIOBP TRPM6 TTC38 TTC7B TUBA1B UBALD2 UBE2H UBE2K UBR5 UTRN VANGL2 VGLL4 WDTC1 WWC3 XPO6 ZBTB12 ZDHHC15 ZEB2 ZFPM1 ZMIZ1 ZNF598
Column: 41598_2024_82698_MOESM3_ESM.xlsx-Retinopathy_DMCs-Unnamed_2

Genes (55): ADAMTS2 AGA ANO1 ASIC1 ATP2B2 BHLHE40 BNC2 CALHM1 CASR CDH23 COL11A2 CYFIP1 DLX2 EIPR1 ESD FGGY FIGN FRMD5 FUT1 GTF2I GUCA1B HPCAL1 IGF1R IRF9 ITGB2 KANK2 MAD1L1 MGAT4D MLPH MPPED1 NEUROG2 PRMT8 PRRG4 PSME4 PTBP1 PTPN5 PTPRN2 RBSN RCAN3 SLC1A5 SLC9A1 SLCO3A1 TGFBR1 THBS1 TNRC6C TNXB TRAPPC9 UBR4 VPS8 ZBTB12 ZFAT ZNF254 ZNF518B ZNF541 ZNHIT6
Column: 41598_2024_82698_MOESM3_ESM.xlsx-Coronary_heart_disease_DMCs-Unnamed_6

Genes (1370): AACS AADACL4 AAGAB ABCA4 ABCB11 ABCB4 ABCC1 ABCC4 ABCC6 ABCG1 ABCG5 ABHD12 ABL1 ABLIM1 ABR ABTB3 ACACA ACAD10 ACAP3 ACKR1 ACKR3 ACOT2 ACOT7 ACOX1 ACOX3 ACP1 ACTG2 ADA ADAM12 ADAM22 ADAMTS16 ADAMTS17 ADAMTSL3 ADARB2 ADCY10 ADCY9 ADGRV1 ADNP ADORA1 ADORA3 AFAP1 AFF3 AFP AGBL4 AHRR AK8 AKAP1 AKAP19 AKT1 ALCAM ALDH1A2 ALKAL2 ALKBH1 ALOX12 ALPK2 ALPK3 ALX4 AMBRA1 AMPD1 AMT ANAPC7 ANGPTL1 ANGPTL2 ANGPTL3 ANK3 ANKFY1 ANKRD33B ANKS1A ANLN ANO1 ANO2 ANO3 ANO4 ANO6 ANTXR2 ANXA13 ANXA2 AOPEP AP2S1 AP3M2 AP3S1 APCDD1L APOBEC2 APOL5 APOL6 APOM AQP5 AR ARAP2 ARB2A ARF3 ARF4 ARHGAP12 ARHGAP15 ARHGAP32 ARHGAP9 ARHGDIB ARHGEF10 ARHGEF10L ARHGEF3 ARID1B ARL15 ARL8A ARL8B ARSB ARSG ART4 ASB2 ASB4 ASCL2 ASPA ATAD2B ATG16L1 ATG7 ATP10A ATP11A ATP2B2 ATP2B4 ATP6V0A4 ATP6V1H ATP8B1 ATXN1 ATXN7L3 AVIL AXIN2 B3GALNT1 BACH2 BAHCC1 BAIAP2 BAMBI BANP BATF BCAR3 BCL9L BDKRB1 BEND6 BEND7 BHLHE41 BICC1 BICRAL BLMH BLOC1S5 BMERB1 BMPR1A BNC1 BNIP3 BPIFB3 BRSK2 BTBD1 BTBD16 C11orf52 C12orf56 C1GALT1 C1QL4 C1QTNF3 C1QTNF7 C1QTNF8 C1orf21 C1orf52 C22orf23 C2CD4A C3orf62 C4orf36 C5AR1 C5AR2 C7orf25 CA1 CA10 CA12 CA4 CA9 CABLES1 CACNA2D3 CADPS CALD1 CAMK1 CAMK1D CAMK2A CAMK2B CAMTA1 CAPN10 CAPZB CARS1 CASKIN2 CASS4 CASZ1 CATSPERB CBFA2T3 CBLN1 CCDC186 CCDC197 CCDC24 CCDC33 CCDC60 CCDC80 CCL2 CCL28 CCN4 CCNDBP1 CCR3 CCRL2 CCSER2 CD163 CD244 CD28 CD36 CD37 CD3D CD44 CD53 CD58 CD59 CD8A CD96 CDCP2 CDH10 CDH20 CDH4 CDH5 CDH8 CDHR1 CDK6 CDKAL1 CDNF CDO1 CDON CELA2B CELF2 CELF4 CELSR3 CEMIP CENPP CEP112 CER1 CFAP251 CFAP263 CFAP43 CFAP91 CFP CGNL1 CHAF1B CHCHD3 CHCHD6 CHD7 CHFR CHI3L2 CHM CHRNA10 CHRNA3 CHRNA6 CHRNB2 CHST11 CHST6 CHSY1 CIDEC CIITA CIPC CLCN3 CLDN15 CLDN6 CLEC14A CLEC16A CLIC4 CLN8 CMIP CMSS1 CNKSR3 CNOT1 CNR2 CNTN6 CNTNAP5 COA4 COL13A1 COL17A1 COL1A1 COL4A1 COL5A1 COLGALT2 CORT COXFA4 CPED1 CPNE7 CPT1A CRCP CREB5 CRIPTO CRMP1 CRTAC1 CRTAP CRYL1 CSF2 CSGALNACT1 CSMD1 CSRNP1 CST4 CST7 CSTA CTBP1 CTBP2 CTCF CTNNA2 CTNNA3 CTNNAL1 CTPS1 CTSK CTTN CTTNBP2 CTXN3 CUX1 CX3CL1 CXCL5 CYB5R2 CYP27C1 CYP2C18 CYYR1 DAAM1 DAAM2 DAB2IP DACH1 DAPL1 DARS1 DAW1 DCLK2 DCSTAMP DCT DCTN4 DEFB1 DEFB106B DENND2A DENND2B DGKD DHX38 DHX58 DIP2C DIPK2B DISP1 DLC1 DLEC1 DLG2 DMD DMRT1 DMRT3 DMRTA2 DMRTB1 DNAAF5 DNAAF9 DNAH6 DNAH7 DNAJC11 DNAJC5 DNAJC5B DNASE2 DNM3 DOCK4 DOCK5 DOCK9 DPP4 DPT DPYSL4 DSCAML1 DTL DYNLT5 DYSF E2F1 EBF1 EBF3 EDARADD EDC3 EDN2 EDNRB EEFSEC EEPD1 EFCAB8 EFNB2 EGFL7 EGFR EGLN3 EHD2 EID3 EIF3F EIF4EBP3 ELAPOR1 ELAVL4 ELSPBP1 EML1 EMP2 EMX1 EN1 ENOX1 ENPP1 ENPP3 EPB41L2 EPB41L4B EPHA2 EPHB2 EPHB3 EPHB6 EPM2A EPN1 EPS15 EPSTI1 ERBB4 ERCC1 ERGIC1 ESD ESM1 ESRRG ETNPPL ETS1 EVI2A EVI2B EXT1 F10 F13A1 F2RL1 F2RL3 F3 FABP1 FAM107B FAM111B FAM168B FAM170B FAM178B FAM180A FAM228A FAM53B FAM78A FAM91A1 FARP1 FASLG FAU FBLN1 FBN2 FBP2 FBXO21 FBXO32 FERMT2 FEZ1 FEZF1 FEZF2 FFAR2 FGF18 FGF19 FGF2 FGF7 FGFR1 FHAD1 FHIT FILIP1 FIP1L1 FKBP1A FLI1 FLNB FLNC FMN1 FMNL2 FMO2 FNDC3B FNDC7 FOXC1 FOXD2 FOXJ3 FOXK1 FOXN3 FOXP1 FOXP2 FRAS1 FREM2 FRK FRMD4A FRMPD2 FRS2 FSD1 FSHR FYN GAB2 GABRA5 GABRA6 GABRG3 GABRR2 GALK2 GALNS GALNT10 GALNT15 GALNT16 GALNT2 GALNT7 GALNT9 GALNTL6 GALR2 GARNL3 GAS2 GAS7 GATA4 GATA5 GATA6 GBE1 GCFC2 GCKR GCNT2 GCNT3 GDF10 GDF15 GDF5 GDF6 GDF7 GDNF GEM GEMIN5 GFAP GGACT GGT1 GHR GIT2 GLIS1 GLIS3 GLP2R GLRX GLS GMFG GNB1L GNB3 GNG12 GOLGA6A GOLGB1 GORASP1 GPATCH2 GPR143 GPR158 GPR25 GPR62 GPRC5B GPT2 GRAMD1B GRHL2 GRHL3 GRIK2 GRIP1 GRK5 GRM7 GRM8 GSC GSDME GSPT1 GSTA3 H2BC11 H3C6 H4C6 HAND2 HAPLN1 HAPLN3 HCRTR2 HDAC4 HDLBP HECA HEG1 HERC1 HERC5 HIVEP3 HK1 HK2 HMCN1 HNF4A HOXA2 HOXA3 HOXA6 HOXA7 HOXA9 HOXB3 HOXB5 HOXB6 HOXC11 HOXC4 HOXC5 HOXC9 HOXD3 HOXD4 HPR HSD17B2 HSD17B7 HSPB3 HSPG2 HTR3B ICA1 ID4 IDO2 IFI16 IFI27 IFI35 IFT43 IGF2R IGFALS IGFBP7 IGFL2 IGSF9 IGSF9B IKBIP IKBKB IKZF1 IL11RA IL21 IL22RA2 IL2RA IL5RA IMMT INPP4B INSR IPPK IQCE IQGAP2 IRAG1 IRAG2 IRX2 ITFG2 ITGA2 ITGA5 ITGA9 ITGAX ITGB5 JAG1 JAM3 JDP2 JPH4 KANK2 KAT2B KAT6B KATNIP KAZN KBTBD11 KCNC1 KCNJ8 KCNMA1 KCNMB3 KCNN1 KCNN2 KCTD1 KCTD10 KCTD16 KHSRP KIAA0513 KIAA0825 KIAA1217 KIAA1549L KISS1 KLF12 KLK1 KLK10 KNOP1 KNSTRN KRT15 KRT23 KRT24 KRT4 KRT7 KRT86 LAMB1 LAT2 LBX1 LCE3A LCMT1 LDHD LEAP2 LEP LGI1 LGMN LGR4 LHFPL2 LHFPL3 LHPP LIF LIMCH1 LINGO2 LIPG LITAF LLGL2 LMCD1 LMNA LMOD1 LMOD2 LMTK1 LOXL1 LOXL2 LPAR1 LPAR3 LPP LRCH1 LRFN5 LRMDA LRP2 LRRC14B LRRC37B LRRC49 LRRC4C LRRFIP1 LRTM1 LSP1 LTBP2 LY9 LZTS2 MAB21L2 MAB21L3 MACF1 MAD1L1 MAGEA9 MAGI2 MAL2 MAML2 MAN1B1 MAP1B MAP3K14 MAP4 MAP4K3 MAP4K4 MAP7 MAPK1 MAPK10 MAPKAPK5 MARCHF1 MARCHF10 MARCHF11 MARCHF4 MARCKS MAT2B MATCAP2 MBNL1 MDGA2 ME1 MECOM MEIOB MEIS1 MEIS2 MEST MFAP2 MGMT MGST2 MICAL2 MICOS10 MICU1 MIDEAS MLC1 MMP12 MMP20 MMRN2 MN1 MNDA MPIG6B MPRIP MRC2 MRGPRF MRGPRX2 MRPL4 MRPL47 MRPS27 MRPS9 MS4A2 MS4A3 MS4A4A MSANTD1 MSI2 MSR1 MTCL1 MTHFSD MTOR MTRFR MTSS2 MUC6 MUSK MYBPC1 MYH10 MYH4 MYL1 MYLK4 MYO10 MYO18A MYO1B MYO9B MYOCD MYOM2 NAALADL2 NACC2 NAT8 NAV2 NBR1 NCBP3 NCK2 NCKAP5 NDEL1 NDST4 NEDD4L NEDD9 NEIL3 NETO1 NEURL1B NF2 NFE2L1 NFIX NFKBIE NFYB NHEJ1 NHERF1 NHSL1 NIBAN1 NICOL1 NIN NKAPL NKD1 NKD2 NKX2-6 NMNAT2 NOD2 NOMO3 NOTCH4 NOX1 NPAS2 NPIPB7 NPR1 NPR2 NR0B2 NR2C1 NR2F2 NR5A2 NRG1 NRG2 NT5C2 NT5DC3 NTM NTMT2 NTRK3 NTSR2 NUAK1 NUDCD3 NUMA1 NUP160 NXN OLFML1 OLFML2A OLFML2B OLFML3 OLIG2 ONECUT2 ONECUT3 OPA1 OR1E2 OR51S1 OSBPL10 OSR1 OTC OVGP1 OVOL2 OXSR1 P2RX3 P2RX6 P2RY10 P3H2 PACRG PADI3 PAEP PAH PANX1 PAQR5 PAQR6 PARN PARP6 PARVG PAX9 PBX1 PC PCBP2 PCDH11X PCDHA1 PDCD1 PDE4B PDE6B PDE7A PDE8B PDGFA PDGFD PDGFRA PDGFRL PDLIM4 PDLIM7 PDP1 PDZD2 PDZD8 PELI2 PEX19 PFKP PFN4 PGRMC1 PHACTR1 PHACTR2 PHETA2 PHYHD1 PHYHIPL PI15 PIERCE1 PIK3C2B PIK3CD PIP4K2A PISD PITPNC1 PITPNM2 PITPNM3 PKD1 PKIA PKMYT1 PKN2 PKNOX2 PLA2G10 PLA2G3 PLA2G6 PLAGL1 PLAT PLCB1 PLCH1 PLD5 PLEC PLEKHA1 PLEKHA4 PLEKHA5 PLEKHG1 PLEKHG5 PLEKHM3 PLK2 PLPP3 PLXDC1 PLXNA4 PM20D1 PMEPA1 PMP22 PNLIP PNLIPRP1 PNMA6A POLK POLQ POLR3H POPDC2 POU6F2 PPFIA1 PPIL1 PPM1H PPP1R12B PPP1R17 PPP2CB PRDM13 PRDM16 PRDM6 PREPL PRICKLE1 PRKAG2 PRKAR1B PRKCA PRKCB PRKCE PRKCH PRKCZ PRKN PRMT2 PROS1 PRPH PRR5L PRR7 PRRX1 PRSS8 PRTG PRUNE2 PSKH1 PSMB8 PSMD4 PSMD5 PSMD9 PTCD3 PTDSS2 PTGFRN PTK2 PTPRB PTPRE PTPRN2 PTPRS PTPRU PWWP2A PXDN PXDNL R3HCC1 R3HDM2 RAB11FIP5 RAB25 RAB29 RAB3D RAB43 RAB8A RAB8B RAD54B RADIL RAP1GAP2 RAPGEF4 RAPGEF5 RAPSN RASA3 RASAL1 RASGRF1 RASSF3 RBFOX1 RBFOX2 RBFOX3 RBM20 RBMS3 RBP1 RDH5 RELN RERE RFX2 RFX6 RFX8 RGMA RGN RGS12 RGS22 RGS3 RGS5 RGSL1 RHAG RHEB RIMS3 RIN2 RNASE3 RNASEH2B RNF122 RNF216 RNF220 RNGTT RNH1 ROR1 RORA RPL31 RPTOR RRAGD RREB1 RSPH9 RTN4RL1 RUNX1 RUNX2 RXFP1 RXFP3 RYR2 S100A10 S100A8 S100B SACK1A SALL4 SBNO2 SCARA3 SCARF1 SCEL SCN9A SCOC SCUBE2 SDHAF2 SDK1 SEC14L1 SEC31B SELENOT SEMA3D SEMA3E SEMA5A SEMA5B SEMA6A SEMA6B SEPTIN9 SERGEF SERPINB4 SERPINB7 SERPIND1 SETD1B SEZ6 SFRP1 SFRP4 SFTPB SGCZ SGF29 SGO1 SH2D2A SH2D4B SH3BGR SH3D19 SH3GLB2 SH3PXD2A SH3RF3 SH3TC1 SHANK1 SHANK2 SHB SHC2 SHF SHMT2 SHROOM3 SIDT1 SLAMF1 SLC12A4 SLC12A8 SLC13A5 SLC15A2 SLC16A3 SLC17A4 SLC1A5 SLC22A12 SLC22A14 SLC22A31 SLC25A11 SLC25A19 SLC26A4 SLC26A7 SLC2A1 SLC30A2 SLC35B3 SLC35D1 SLC35D2 SLC35F3 SLC37A4 SLC40A1 SLC41A1 SLC46A3 SLC67A1 SLC6A13 SLC6A6 SLC71A1 SLC7A1 SLC7A6 SLC9A1 SLC9A9 SLC9C2 SLC9D1 SLMAP SLPI SMAP1 SMARCA2 SMARCD3 SMC5 SMG6 SMOC2 SMTN SMTNL2 SMURF1 SND1 SNRPN SNX25 SNX7 SOAT1 SOAT2 SOD3 SORBS1 SORCS1 SORCS2 SORCS3 SORL1 SOX17 SOX2 SP140 SPACA3 SPARCL1 SPATA2 SPATS2L SPEG SPICE1 SPMIP5 SPOCK2 SPON1 SPP1 SPRED2 SPRR2D SPRY2 SPTBN1 SPTSSB SRC SREK1 SRPK3 SSC4D SSH1 SSH2 SST ST3GAL1 ST3GAL3 ST6GALNAC1 ST6GALNAC5 ST7L STAC3 STAG2 STAU2 STK24 STK39 STON1-GTF2A1L STRADA STXBP5 STYXL1 SUFU SUSD6 SV2A SV2B SVEP1 SVIL SYK SYNPO SYTL3 TACC2 TADA2B TAFA2 TANC1 TASL TBC1D1 TBC1D14 TBC1D2B TBC1D5 TBX18 TBX22 TCEA3 TCF15 TCF21 TCF3 TEAD1 TEF TENM2 TENM4 TENT4A TES TET1 TET3 TEX101 TEX15 TFPI TFPT TFR2 TGFB1I1 TGFB2 TGFBR2 TGFBR3 TGM3 THBS2 THSD4 TICAM1 TIGIT TIMM23 TK2 TLCD5 TLE4 TLN2 TLR4 TMCC3 TMCO5A TMEM108 TMEM116 TMEM132D TMEM267 TMEM39A TMEM71 TMEM72 TMEM88 TMPRSS11B TMT1A TNFAIP1 TNFRSF25 TNFSF10 TNFSF8 TNIP2 TNP1 TNXB TOLLIP TPD52 TPD52L1 TPM4 TRAF1 TRAF5 TRAK1 TRANK1 TRAPPC9 TRIM14 TRIM28 TRIM37 TRIM69 TRMT44 TRPC7 TRPV2 TRPV6 TRRAP TSPAN1 TSPAN5 TSPEAR TSPO2 TTLL11 TTLL5 TTLL8 TTN TVP23A TWIST1 TXNRD1 UBASH3A UBE2L3 UBE2R2 UBR4 UCHL1 UCN2 UGGT2 UGP2 UGT2B7 URGCP USH2A USP19 USP2 UST UTP23 UTRN UTS2 VASH2 VAT1L VAX2 VCAN VCL VGLL4 VMP1 VRK2 VTCN1 VWA2 VWC2 VXN WDFY4 WDR20 WDR64 WFDC1 WIPF1 WIZ WLS WNT2B WNT7A WT1 WWP2 XRCC3 ZBTB12 ZBTB16 ZBTB38 ZBTB40 ZBTB44 ZCCHC14 ZDBF2 ZEB1 ZEB2 ZFHX3 ZFYVE21 ZIC1 ZIC4 ZIC5 ZNF154 ZNF217 ZNF280A ZNF311 ZNF358 ZNF423 ZNF438 ZNF480 ZNF506 ZNF528 ZNF582 ZNF682 ZNF683 ZNF697 ZNF710 ZNF730 ZNF804A ZNF827 ZNFX1 ZNRF3 ZSWIM2
Column: 41598_2024_82698_MOESM3_ESM.xlsx-Coronary_heart_disease_DMCs-Unnamed_19

Genes (232): ABCD3 ADCY4 AGPAT1 AGR3 AKAP10 ALPK1 ANK1 ANKRD11 APEX1 ARHGAP10 ARHGAP26 ARID1B ASAP1 ATF6 ATF7IP ATP2B2 ATP4B ATXN7 BACH2 BMPR1A BRF1 BSN CACHD1 CACNA1H CAMTA1 CBFA2T3 CCER1 CDH3 CDH4 CDX1 CELF2 CES1 CFHR4 CGREF1 CHRNB3 CHST11 CLASP1 CLCN1 CLCN7 CLYBL COBL CPT1A CUEDC1 CYB5B CYBA D2HGDH DAPK1 DENND1A DLK1 DNAH12 DNAJB9 DSG2 DUSP6 EEFSEC EGFL8 ERI3 ESCO2 EXOC2 EXOC8 FAM193A FAM209B FANK1 FBN2 FCGR2A FCHSD2 FMN1 FOXI2 FOXP1 GABRP GATAD1 GCSAML GFRA3 GGTLC1 GIMAP7 GIPC2 GLI2 GPR142 GRIN2D GRM2 GRM8 HDAC4 IGF2BP2 IL1RAP INSIG2 IPO9 ITSN1 JARID2 JAZF1 JSRP1 KANK2 KCND3 KDM4B KLF5 KLHL31 KLRF1 LDLRAP1 LHFPL2 LHX6 LILRB5 LRCH1 MAEA MAP7 MAPK1IP1L MEF2A METTL23 MINPP1 MOBP MSRA MUC4 MYH11 MYO10 MYOM1 NCBP2 NCK1 NCOR2 NEDD4L NEK4 NEURL1 NF1 NFIB NIN NIPAL2 NKD1 NNMT NOD2 NPAS2 NR3C2 NR5A2 NUAK1 NUDT1 NUP153 OLFM4 PHACTR1 PIP4K2A PITRM1 PNPLA2 POLR1H POTEF PPARGC1A PPT2 PRDM16 PREX1 PRICKLE1 PRKAG2 PRKCA PRKCE PRKCZ PRRC2B PTDSS2 PTP4A2 PTPN14 PTPRN2 PTPRZ1 QKI RAB11FIP3 RAD50 RALB RASSF8 RCVRN RERE RESF1 RETREG1 RGS13 RHOBTB1 RIPK1 RNFT2 RORA RPS27 RPTOR SAFB2 SDK1 SEMA3C SH3GL1 SHANK2 SLC12A6 SLC25A10 SLC26A7 SMAD6 SMG6 SMYD1 SMYD3 SNCA SNTG1 SNTG2 SOX18 SPOP SPTBN2 SRBD1 SRM SRPK2 SSMEM1 STIMATE STRBP SYNPO2 SYT16 SYTL2 TACC2 TBC1D5 TBCC TBCD TCEA2 TCF12 TJP2 TM4SF4 TMEM232 TMPO TNIP1 TNXB TPD52L3 TRAPPC9 TRIM3 TRIM9 TRPV1 TRRAP TSPAN1 TSPAN14 TTC39B TXNIP UNC13C UPP1 USF3 USP20 VGLL4 WDR27 XRCC5 ZFAT ZHX1 ZKSCAN7 ZNF451 ZNF48 ZNF530 ZNF75A
Column: 41598_2024_82698_MOESM3_ESM.xlsx-hyperglycemia_DMCs-Unnamed_4

Genes (246): A2M AADACL2 ABCA3 ABR ACP7 AGAP3 ALLC ANO1 ARHGEF18 ASIC3 ASXL2 ATG4B BAHCC1 BCL9 BEND3 BHLHE40 BRAF BRMS1L BSN BTBD19 BTBD9 BTF3L4 C10orf71 C6orf163 C9orf40 CABIN1 CACNA1H CBLL1 CCDC74B CCM2 CCNDBP1 CDH3 CFAP52 CFTR CHST8 CIMAP1D CKAP5 CLCN7 COL22A1 COL25A1 COL6A5 CORO1C CPS1 CSMD1 CSNK2B CTNNA3 CUEDC1 CWF19L2 CXCL12 DAB2 DCP1A DEFB136 DENND2D DGKD DHX15 DIPK1C DOC2A DTNB EDN3 EFCAB14 EGFR EIPR1 ENAM EPHA6 ERC2 EXD3 FAM184A FCRL4 FGF14 FMN2 FOXK1 GAA GABBR1 GALNT2 GALNT9 GATAD1 GFOD1 GMDS GNA12 GNG2 GPBP1L1 GPR160 GPRC5B GPT GRIN1 GUCY1B1 HDAC4 HECW1 HEG1 HIVEP3 HLCS HNRNPM HOXB3 HS3ST3A1 HTT IGSF9B IL17RD IMPACT INF2 INPP5A IRGQ ITGA9 KANK2 KCNA7 KCNN3 KDM6B KNDC1 LDB2 LDB3 LHX6 LMF1 LRCH3 MAD1L1 MAMSTR MANBA MAP7 MASP1 MLXIPL MTERF2 MTHFD2L MTSS2 MVP MYH16 MYH6 MYT1L NADK NAT16 NAV2 NDUFS6 NELFA NF1 NKD2 NOTCH1 NOX4 NT5C1B NTM NTN1 NUBPL NUP85 OR13A1 OR2G3 OR8A1 OSTC PACRG PATE3 PCIF1 PCMTD2 PCP4L1 PDCD2 PDE6G PDP1 PELI1 PFKFB3 PHACTR1 PHF3 PHLDB2 PITPNM2 PLAAT3 PLEC PLEKHB2 PLEKHM2 POFUT2 PPM1F PPM1H PPT2 PRDM2 PRKCE PRKCZ PRKG1 PROC PRPH2 PRSS35 PTPRN2 PTPRS RASA3 RBM14 RGMA RGS5 RHBDF1 RPS6KA2 RRM2 RRP15 RTN1 RTN4RL2 SACK1A SCD5 SCUBE1 SEC14L3 SEPHS1 SH3PXD2A SLAIN1 SLC12A7 SLC17A7 SLC1A1 SLC22A12 SLC27A1 SLC44A4 SLC4A11 SLC60A1 SLC9A3 SLCO6A1 SLX4IP SMOC2 SMYD1 SMYD3 SNAI2 SNTG2 SORBS1 SPICE1 SSRP1 ST14 ST6GALNAC5 TAFA5 TBCD TCAIM TENT4A TERT TFDP1 TGIF1 THEMIS THRA TIGD2 TMEM184A TNRC6C TOLLIP TRIO TSPYL1 TXNIP UVRAG VEPH1 VKORC1L1 VPS8 WIPI2 XKR4 XKR6 ZC3H12D ZFHX3 ZFP64 ZKSCAN7 ZNF26 ZNF311 ZNF385B ZNF490 ZNF669 ZNF787 ZNRF2
Column: 41598_2024_82698_MOESM3_ESM.xlsx-hyperglycemia_DMCs-Unnamed_25

Paper: PMC12062505
